Paper: PMC10159129
Source: Rummagene, which extracts columns of genes from supplementary tables. Genes are given as human symbols even where the study used another organism, and not in the table's order.

Column: pone.0283231.s010.xlsx-S10_Table-Unnamed_1
Caption: were also significantly associated with the expression of these two DEGs (ARRDC3 and METL21C, **S10**)  Meaningful mRNA-mRNA co-expression of ARRDC3 gene and other DEGs according to n-6/n-3 PUFA ratio.(XLSX)  Click here for additional data file
Genes (39): ACVR2A, ARL5B, C21orf91, CEP120, CNTRL, CUL5, ECT2, ELL2, ETNK1, FAM76B, FOXN2, GABPA, GADD45A, HYCC1, IL1RAP, LIN7C, LYSMD3, MANEA, MIPOL1, MTERF1, NDUFA5, NPAT, NUP88, PDE4D, POLR3G, PRRC1, RASGEF1B, RESF1, RNPC3, RSBN1, SACM1L, SLC12A2, STK17B, VEZF1, ZFAND5, ZMAT3, ZNF519, ZNF800, ZSWIM6

Column: pone.0283231.s011.xlsx-S11_Table-Unnamed_1
Caption: significantly associated with the expression of these two DEGs (ARRDC3 and METL21C, S10 and **S11**)  Meaningful mRNA-mRNA co-expression of METTL21C gene and other DEGs according to n-6/n-3 PUFA ratio.(XLSX)  Click here for additional data file
Genes (5): COX4I2, EVC, HEYL, INKA2, ST8SIA2

Column: pone.0283231.s009.xlsx-S9_Table-S9_Table_Meaningful_co-expression_network_between_negatively_correlated_DEGs_and_DE_miRNAs_according_to_n-6_n-3_PUFA_ratio
Caption: ssc-miR-7142-3p was predicted to bind the 3’ UTR of the methyltransferase-like 21C (METTL21C) gene (**S9 Table**)  Meaningful co-expression network between negatively correlated DEGs and DE miRNAs according to n-6/n-3 PUFA ratio.(XLSX)  Click here for additional data file
Genes (13): AIG1, ARRDC3, BLTP3B, CD36, ELMOD2, FBXO3, HSD17B13, IL1RAP, LIN7C, METTL21C, SC5D, SGK3, SS18

Column: pone.0283231.s005.xlsx-S5_Table-S5_Table_Predicted_porcine_mature_miRNAs_co-expression_with_DEGs
Caption: co-expressed (r < -0.50) with the differentially expressed mRNA genes for n-6/n-3 PUFAs ratio (**S5 Table**)  Predicted porcine mature miRNAs co-expression with DEGs.(XLSX)  Click here for additional data file
Genes (224): ABCC5, ABHD17B, ABHD5, ACSL4, AEBP1, AHR, AIG1, ALG10, ANXA7, ARID5B, ARL5B, ARL6, ARRDC3, ATAD1, ATAD2B, ATL2, ATP1B1, BKGD, BLTP3B, BMAL1, BRCA1, C17orf75, C1GALT1, C21orf91, CCDC71L, CCDC85B, CD36, CEBPD, CEBPZOS, CENPC, CEP120, CEP152, CHAC2, CHDH, CHIC1, CISD1, CLK1, CLK4, CNST, CNTRL, CTH, CTSF, CUL5, CYCS, DDAH2, DEPP1, DIAPH1, DIPK1B, DNAJC24, DNM1L, DOK5, DTNBP1, ECT2, ELL2, ELMOD2, ENTPD7, EPB41L5, ERCC5, ERI1, ETNK1, F13A1, FAM107B, FAM135A, FAM13A, FAM76B, FAS, FBXL3, FBXO3, FBXO33, FBXO44, FBXO48, FEM1B, FHOD3, FITM1, FOXN2, FZD5, G2E3, GABARAPL1, GABPB1, GADD45A, GALK1, GALNT15, GALNT17, GCA, GCLM, GLS, GPC4, GPR155, GRINA, GTF2A1, HAUS3, HBP1, HLA-DRA, HMGCR, HOMER1, HSD17B13, HSPBAP1, HYCC1, IGFBP5, IL1RAP, IMPA2, INSIG2, INTS6L, KCNH2, KIAA0408, KIAA1191, KIF5B, KLF5, KLHDC8B, KRR1, LAIR1, LDAF1, LIN7C, LPIN1, LRIF1, LRP12, LRR1, LYSMD3, MAN2A1, MAP3K7CL, MAPK8, MAPRE2, MBNL1, METTL21C, MFAP4, MFGE8, MICAL2, MINPP1, MON2, MRPL23, MTERF1, NCAPD2, NCEH1, NDUFA5, NECTIN3, NEDD1, NEDD4L, NFXL1, NOTO, NPAT, NR2F1, NRCAM, NUP88, ODF2L, OSGEPL1, OSR2, PAPOLG, PAXBP1, PDE4D, PDGFRL, PFKFB3, PFN2, PJA2, PLCXD2, PNPLA8, POLK, POLR3G, PPM1D, PPP1CB, PRELID3B, PRKCI, PRRC1, PSME4, PTBP3, PURG, RBM12B, RBM41, RDH10, RHOG, RIDA, RNF19A, RNPC3, SACM1L, SASS6, SC5D, SGK3, SGMS1, SIRAL1, SLC12A2, SLC16A9, SLC30A1, SLC30A6, SLC35G1, SLC4A4, SLC7A8, SMPDL3A, SNX16, SOCS6, SOD2, SOS1, SPON2, SRFBP1, SRPK3, SS18, STK17B, SYNGR2, TADA1, TBC1D1, TMEM161B, TMEM170B, TMOD3, TOPORS, TP53INP1, TP53INP2, TPMT, TPX2, TSC22D3, TSTD3P, UBC, UBE2D1, USP8, VCPIP1, VEZF1, WASHC1, XPR1, ZBTB7B, ZFAND5, ZMAT3, ZNF12, ZNF248, ZNF382, ZNF518A, ZNF570, ZSWIM6

Column: pone.0283231.s006.xlsx-S6_Table-Unnamed_1
Caption: their mature miRNA seeds to the 3’ UTR region of putative DE mRNA targets (**S6**)  miR-15b seed binding interrogation on the 3’ UTR of DEGs.(XLSX)  Click here for additional data file
Genes (122): ACSL4, ACVR2A, ADRA2B, AHNAK2, ANGPTL2, APLNR, ARRDC3, ATAD1, ATP13A3, BACH1, BCL9L, BLTP3B, BMPR1B, BRCA1, C1GALT1, C21orf91, CDC42EP3, CEBPZOS, CHIC1, CNRIP1, CPEB3, CTH, CTSF, DDI2, DOK5, EFCC1, ELL2, EMILIN2, EPB41L5, ETAA1, ETNK1, FADS2, FAM107B, FAS, FBXO3, FHOD3, FOXN2, GABPA, GABPB1, GCLM, GPCPD1, GPR155, GSTCD, GTF2A1, GTF3C3, HELB, HLA-DRB4, HYCC1, IRAK2, ISLR, KDM7A, KIF5B, KLHDC8B, KRT80, LPIN1, LRIF1, LSP1, LTBP2, MAN2A1, MAPK8, MED13, MFAP4, MIPOL1, MOCS2, MON2, MTERF1, NCEH1, NEDD4L, NPAT, OLFML1, OLFML2A, OSGEPL1, PAPOLG, PDE4D, PHF3, PIKFYVE, POLK, PPFIBP2, PPM1D, PURG, RASGEF1B, RBM12B, RBM41, RGS12, RNPC3, RSBN1, SBNO1, SGCA, SIX5, SLC12A2, SLC35G1, SLC4A4, SLC4A7, SMOC2, SNX16, SOCS6, SOD2, SOS1, SRFBP1, SS18, ST3GAL2, ST8SIA2, STIL, SYNGR2, TADA1, TMOD3, TP53INP1, TP53INP2, TSC22D3, TSPAN11, UHRF2, VIPR2, WASHC1, XPR1, ZBTB10, ZFC3H1, ZFX, ZMAT3, ZNF12, ZNF461, ZNF507, ZNF891

Column: pone.0283231.s007.xlsx-S7_Table-Unnamed_1
Caption: miR-30a and miR-30e seed binding interrogation on the 3’ UTR of DEGs.(XLSX)  Click here for additional data file
Genes (124): ABCC4, ABHD5, ACSL4, ACVR2A, AHR, ALG10, ARID5B, ARRDC3, ASB18, ATL2, ATP13A3, BLTP3B, BMPR1B, C17orf75, C1GALT1, C21orf91, CD36, CDC42EP3, CEBPZOS, CEP120, CEP152, CHDH, CLK1, CNST, CNTRL, CPEB3, CPXM2, CUL5, CYCS, DDI2, DDIT4L, DNAJC24, EFCC1, ELL2, ELMOD2, ERI1, ETNK1, FAM107B, FBXO33, FBXO44, GALNT15, GCA, GCLM, GOT1, GPCPD1, GTF2A1, GULP1, HBEGF, HMGCR, HOMER1, HSD17B13, HYCC1, IL1RAP, INTS2, KDM7A, KIF5B, KRR1, KRT80, LIN7C, LPIN1, LRIF1, LYSMD3, MAN2A1, MANEA, MAPK8, MAPRE2, METTL21C, MIPOL1, MORC3, MTERF1, NCEH1, NDUFA5, NECTIN3, NEU3, NFXL1, NRCAM, OSGEPL1, PAPOLG, PHF3, PIKFYVE, PJA2, PNPLA8, POLK, POLR3G, PRRC1, PTBP3, PURG, RASGEF1B, RBM12B, RBM41, RC3H1, RIDA, SBNO1, SLC12A2, SLC4A4, SLC4A7, SNX16, SOCS6, SOD2, SOD3, SRFBP1, SS18, ST3GAL2, STK17B, TAF1L, TIGAR, TMEM67, TMF1, TP53INP1, TP53INP2, TTLL7, UHRF2, VCPIP1, VGLL2, VWA7, WASHC1, XPR1, YOD1, ZBTB10, ZFX, ZNF302, ZNF461, ZNF644, ZNF891

Column: pone.0283231.s008.xlsx-S8_Table-Unnamed_1
Caption: their mature miRNA seeds to the 3’ UTR region of putative DE mRNA targets (S6–**S8**)  miR-7142 seed binding interrogation on the 3’ UTR of DEGs.(XLSX)  Click here for additional data file
Genes (52): ABCC4, ABHD5, ACVR2A, ADGRG5, ARL5B, ATAD1, ATAD2B, ATP13A3, BKGD, BMPR1B, BRCA1, CDC42EP3, CEBPZOS, CHIC1, CNTRL, CPEB3, DDI2, DIAPH1, ERI1, FAM107B, FAM13A, GFM2, GLS, GPC4, GPR155, GTF2A1, IGFBP5, INSIG2, KDM7A, LTBP2, MANEA, MAPRE2, METTL21C, MOCS2, NDUFA5, NECTIN3, NPAT, NRCAM, OLFML1, OSGEPL1, PRRC1, RAD50, RASA4B, SGK3, SLC7A8, TMEM161B, TP53INP1, YOD1, ZNF169, ZNF710, ZNF891, ZSWIM6

Column: pone.0283231.s002.xlsx-S2_Table-Unnamed_1
Caption: (DEGs) were obtained between H and L pigs according to their n-6/n-3 PUFA ratio (**S2 Table**)  Differentially expressed genes (DEGs) according to n-6/n-3 PUFA ratio.(XLSX)  Click here for additional data file
Genes (417): ABCC4, ABCC5, ABHD17B, ABHD5, ACE, ACSL4, ACTA2, ACVR2A, ADA, ADAM10, ADGRG5, ADRA2B, AEBP1, AHNAK2, AHR, AIF1L, AIG1, ALG10, ANGPTL2, ANXA7, APLNR, ARHGAP4, ARID5B, ARL5B, ARL6, ARRDC3, ASB18, ATAD1, ATAD2B, ATIC, ATL2, ATOSA, ATP13A3, ATP1B1, AVIL, BACH1, BCL9L, BGN, BKGD, BLTP3B, BMAL1, BMPR1B, BOK, BRCA1, C17orf75, C1GALT1, C21orf91, CA11, CASP8AP2, CCDC66, CCDC71L, CCDC85B, CD36, CDC42EP3, CDH15, CEBPD, CEBPZOS, CENPC, CEP120, CEP152, CHAC2, CHDH, CHIC1, CILP, CISD1, CKM, CLK1, CLK4, CNRIP1, CNST, CNTRL, COX4I2, CPEB3, CPXM2, CTH, CTSF, CUL5, CYCS, DACT3, DBP, DDAH2, DDI2, DDIT4L, DEPP1, DIAPH1, DIPK1B, DNAJC24, DNM1, DNM1L, DOK5, DTNBP1, DUSP8, ECT2, EFCC1, EIF4EBP1, ELL2, ELMOD2, ELN, EMILIN2, EMILIN3, ENTPD7, EPB41L5, EPHB3, ERCC5, ERI1, ETAA1, ETNK1, EVC, F13A1, FADS2, FAM107B, FAM135A, FAM13A, FAM76B, FAS, FBLN1, FBXL3, FBXO3, FBXO33, FBXO44, FBXO48, FCGR3A, FEM1B, FHOD3, FITM1, FLVCR1, FOXN2, FSCN1, FZD10, FZD5, G0S2, G2E3, GABARAPL1, GABPA, GABPB1, GADD45A, GAL3ST3, GALK1, GALNT15, GALNT17, GAMT, GCA, GCLM, GFM2, GLS, GOLGB1, GOT1, GPATCH2L, GPC4, GPCPD1, GPR155, GRINA, GSTCD, GTF2A1, GTF3C3, GUF1, GULP1, H1-10, HABP2, HAUS3, HBEGF, HBP1, HCFC1R1, HELB, HEYL, HLA-DRA, HLA-DRB4, HMGCR, HOMER1, HSD17B13, HSPB1, HSPBAP1, HYCC1, IGFBP5, IL1RAP, IL34, IMPA2, INKA1, INKA2, INSIG2, INTS2, INTS6L, IRAK1BP1, IRAK2, ISLR, JPH4, KCNH2, KCNIP3, KCTD6, KDM6A, KDM7A, KIAA0408, KIAA1191, KIF5B, KLF5, KLHDC8B, KLHL24, KRR1, KRT80, LAIR1, LDAF1, LIG4, LIN7C, LPIN1, LRIF1, LRP12, LRR1, LRRC30, LRRN4CL, LSP1, LTBP2, LYSMD3, MAN2A1, MANBA, MANEA, MAP1B, MAP3K7CL, MAPK8, MAPRE2, MBNL1, MED13, MED23, METTL21C, MFAP2, MFAP4, MFGE8, MICAL2, MINPP1, MIPOL1, MMP15, MOCS2, MON2, MORC3, MRPL23, MSC, MTERF1, MYOC, NABP1, NANOS1, NCAPD2, NCEH1, NDUFA5, NECTIN3, NEDD1, NEDD4L, NEU3, NFXL1, NIPBL, NOL8, NOTO, NPAT, NR2F1, NR6A1, NRCAM, NRIP1, NUP88, NUSAP1, ODF2L, OLFML1, OLFML2A, OLFML2B, ORAI2, OSGEPL1, OSR2, PAPOLG, PAXBP1, PCSK1N, PDE4D, PDGFRL, PDLIM4, PFKFB3, PFN2, PGM5, PHF3, PIKFYVE, PJA2, PLBD1, PLCXD2, PLEK, PLTP, PLXDC1, PNPLA8, POLK, POLR3G, PPFIBP2, PPM1D, PPP1CB, PPP1R14A, PRELID3B, PRKCI, PRRC1, PSME4, PTBP3, PTMS, PTPRCAP, PURG, RAD50, RASA4B, RASGEF1B, RBM12B, RBM41, RC3H1, RDH10, REL, RESF1, RGS12, RHOG, RIDA, RMI1, RNF19A, RNPC3, RSBN1, SACM1L, SASS6, SBNO1, SC5D, SEMA6C, SEPTIN1, SERPINE2, SGCA, SGK3, SGMS1, SHPRH, SIRAL1, SIX5, SLC12A2, SLC16A2, SLC16A9, SLC30A1, SLC30A6, SLC35G1, SLC49A3, SLC4A4, SLC4A7, SLC7A8, SMOC2, SMPDL3A, SMTN, SNX16, SOCS6, SOD2, SOD3, SOS1, SPON2, SRFBP1, SRPK3, SS18, ST3GAL2, ST8SIA2, STIL, STK17B, SULF2, SYNGR2, TADA1, TAF1L, TARDBP, TBC1D1, TBX1, TGFB1I1, THAP2, THBD, TIGAR, TMEM161B, TMEM170B, TMEM67, TMF1, TMOD3, TOPORS, TP53INP1, TP53INP2, TPM2, TPMT, TPX2, TRIP11, TRPM7, TSC22D3, TSKU, TSPAN11, TSTD3P, TTLL7, UBC, UBE2D1, UHRF2, USP8, VCPIP1, VEZF1, VGLL2, VIPR2, VSTM4, VWA1, VWA7, WASHC1, XPR1, YOD1, ZBTB10, ZBTB20, ZBTB7B, ZFAND5, ZFC3H1, ZFX, ZMAT3, ZNF12, ZNF169, ZNF248, ZNF302, ZNF382, ZNF461, ZNF507, ZNF518A, ZNF519, ZNF570, ZNF595, ZNF644, ZNF710, ZNF800, ZNF891, ZSWIM6
